Paper: PMC6132939
Source: Rummagene, which extracts columns of genes from supplementary tables. Genes are given as human symbols even where the study used another organism, and not in the table's order.

Column: 401_2018_1898_MOESM2_ESM.xlsx-All-Unnamed_16
Caption: Supplementary material 2 (XLSX 110 kb)
Genes (178): ADAM15, ADAMTSL3, ADGRV1, ADRB2, AGBL4, AHR, ALMS1, ALOX15B, ALPK3, AMIGO3, ANKRD18A, ARFIP1, ASH1L, ASIC5, ATF4, ATP8A1, ATRX, BCAR3, BMAL1, BRIP1, BSCL2, CAMSAP2, CATSPERD, CCDC166, CCDC186, CD276, CD2AP, CDH2, CDH4, CFAP57, CHL1, CHRD, CHRNA1, CIBAR2, CLRN3, CLTRN, CMA1, CMTR1, CNOT11, COP1, CPNE3, CROT, CSMD3, CTR9, CYB561D1, DDIT3, DDRGK1, DDX52, DIDO1, DKK1, DNAAF5, DNASE2B, DNMBP, DSP, DST, DUS3L, DUSP8, EEF1AKMT2, EMC8, EML6, EPHB6, ETS2, FAM184A, FER1L6, FGF2, FGFR1, GAD2, GHDC, GNL2, GOLGA6L2, GRK5, HINT3, HYI, IL1R2, IRS1, JAM2, KDM2B, KIF26A, KIF4B, KLHL33, KLRC3, KRAS, LPA, LRTM3, LYL1, MCM5, MOB1A, MROH9, MRTFA, MST1, MUC4, MXRA5, MYH7B, MYO15A, NAA40, NF1, NHERF2, NHSL1, NLGN1, NPM3, NRG2, NUDCD1, OAS2, OGA, OR2AG2, OR2C3, OTOL1, PARD6G, PCDHA12, PCM1, PDE6B, PHKA1, PLEKHG3, PMS2, POLE, POLI, PP2D1, PPM1N, PPP1R12C, PPP2R1B, PPT1, PRDM15, PTGDR2, PTPN11, RANBP17, RGSL1, RIMS2, RNF24, RO60, RSPH3, RTL1, RYR2, S1PR3, SBK2, SCN9A, SEC14L4, SEC16A, SEC23IP, SEMA3G, SERINC1, SH3GLB1, SLAMF9, SLC38A12, SP9, SPATA31E1, SPG7, SPPL2A, STAB1, STARD9, SYNDIG1L, SYNE1, SYTL5, TCN2, TGM7, THADA, TMEM209, TNK1, TPO, TRPC7, TRPT1, TSLIG3B, TTN, ULK1, VPS13D, WDFY2, XIRP1, XRN2, YIPF7, ZC3H13, ZCCHC18, ZCWPW2, ZFHX2, ZIM3, ZNF492, ZNF695, ZNF7, ZNF701, ZPLD1
